Gene lists read by software from the paper's tables and supplementary files (Rummagene). Names were converted to human gene symbols, whatever the organism studied; row order is not kept.

Genes (6): ATP5PF, F2, F3, F5, F7, F8
Column: 41598_2025_Article_26567.nxml-Table_1-Farm; 41598_2025_Article_26567.nxml-Table_2-Farm; 41598_2025_Article_26567.nxml-Table_3-Farm; 41598_2025_Article_26567.nxml-Table_4-Farm; 41598_2025_Article_26567.nxml-Table_5-Farm

Paper: PMC12660781
